Paper: PMC11449485
Source: Rummagene, which extracts columns of genes from supplementary tables. Genes are given as human symbols even where the study used another organism, and not in the table's order.

Column: elife-93666-supp5.xlsx-Supplementary_Table_5-Unnamed_1
Genes (17): BAZ2B, CCR1, CCR3, CCR5, CCR9, CXCR6, DDIAS, FOXP4, FYCO1, LY75, LZTFL1, PLA2R1, PRCP, RAB30, SLC6A20, WDSUB1, XCR1

Column: elife-93666-supp5.xlsx-Supplementary_Table_5-Unnamed_8
Genes (18): BAZ2B, CCR1, CCR3, CCR5, CCR9, CXCR6, DDIAS, FNDC3A, FOXP4, FYCO1, LY75, LZTFL1, PLA2R1, PRCP, RAB30, SLC6A20, WDSUB1, XCR1

Column: elife-93666-supp8.xlsx-Supplementary_Table_8-Unnamed_2; elife-93666-supp8.xlsx-Supplementary_Table_8-Unnamed_3
Genes (33): ADCY9, BAZ2B, C16orf90, CD302, CREBBP, DNAH6, DNASE1, GLIS2, IFT38, LY75, LY75-CD302, MARCHF7, MEFV, NAA60, NLRC3, OR1F1, OR2C1, PAM16, PLA2R1, SLX4, SRL, SUCLG1, TANC1, TFAP4, TIGD7, TRAP1, VASN, WDSUB1, ZNF174, ZNF263, ZNF597, ZNF75A, ZSCAN32

Column: elife-93666-supp10.xlsx-Supplementary_Table_10-Unnamed_1
Genes (23): CEP97, DIRAS1, DOCK3, GSTM3, HLA-DQB1, HYAL1, IFNAR2, KCNC3, KPNA6, MAPKAPK3, MFN1, MUC1, NAPSA, NKX3-1, NPRL2, PEX6, PRKCSH, SLC16A5, SLC5A3, THAP5, THBS3, TMEM234, TXLNA

Column: elife-93666-supp14.xlsx-Supplementary_Table_14-Unnamed_5
Genes (29): ABO, AK5, ARHGEF38, ATP11A, BCL11A, CCDC171, CIB4, CYP4B1, DPP9, ELF5, FBRSL1, FOXA3, HCN3, HIP1, IFNA10, IFNAR2, JAK1, LTA, NPNT, NR1H2, OAS1, SLC22A31, SLC2A5, SLC6A20, TCF7L2, THBS3, TMPRSS2, TYK2, ZKSCAN1
